Paper: PMC11811132 (part 4 of 6)
Source: Rummagene, which extracts columns of genes from supplementary tables. Genes are given as human symbols even where the study used another organism, and not in the table's order.

Column: 41598_2025_89334_MOESM5_ESM.xlsx-MECP2-toNode
Genes (675): BOLA1 CFAP251 DYNLT2B FAABTP FBXO24 HEMK2 LAGE3 MECP2 MED21 MED23 MED25 MED7 MED9 MEIS3 METTL2B METTL9 MFF MFHAS1 MFN2 MGRN1 MGST1 MIGA2 MIIP MKKS MLF2 MLLT1 MLLT6 MLXIP MLYCD MMUT MN1 MOCS3 MORC2 MOSPD3 MPHOSPH8 MPLKIP MPND MRM1 MROH8 MRPL28 MRPS25 MRTFB MS4A4E MSI2 MSL1 MTERF2 MTERF4 MTG2 MTHFR MTMR1 MTMR6 MTNR1A MTRF1L MTX2 MYL6B MYO18A MZF1 MZT2A MZT2B NAA35 NBPF1 NBPF12 NBPF15 NBPF8 NCBP2 NCOA2 NCOA3 NCOA6 NDN NDUFAF5 NDUFS2 NECAB2 NECTIN1 NEFL NEK4 NEO1 NEURL4 NFXL1 NISCH NKRF NLGN2 NLGN4X NLK NLN NME1-NME2 NOL4L NOTCH1 NPAT NPEPPS NPHP4 NPIPA3 NPIPA5 NPIPA9 NPIPB11 NPIPB12 NPIPB13 NPIPB4 NR2F2 NSD3 NSFL1C NSUN3 NSUN7 NT5C3A NT5C3B NUBPL NUDT16L1 NUMA1 NUMBL NUTM2A NUTM2D NUTM2E NYNRIN ODF2L OGA OGT ONECUT3 OSBPL1A OTUB2 P2RY11 PAAF1 PACC1 PAFAH1B2 PAFAH1B3 PAK1 PALM3 PAN2 PANK4 PANO1 PANX1 PAPOLG PAQR9 PAXX PC PCDH1 PCDHB15 PCED1A PCGF2 PCGF3 PCIF1 PCNX4 PCYOX1L PCYT2 PDCD2L PDE4B PDHX PDPK1 PDRG1 PDXP PEBP1 PER2 PEX16 PEX26 PFKFB4 PFKM PGS1 PHF1 PHF2 PHF21B PHF3 PHF7 PHKA2 PHKG2 PIAS1 PIDD1 PIGL PIKFYVE PILRB PIP4P1 PIP4P2 PITPNA PLEKHH1 PLPP6 PLXNA1 PMF1-BGLAP PMS2 PNMA1 POLR3A POLR3B POM121 POM121C POMZP3 POR PPCS PPIP5K2 PPM1B PPM1E PPOX PPP1R3D PPP2R1A PPP2R2D PPP2R5D PPP3R1 PPP4R3B PRDM10 PRDM11 PRDM12 PRDM2 PRELID3A PRKAG2 PRKAR1A PRKAR2A PRKRA PRKRIP1 PROCA1 PRPF6 PRPSAP2 PRR12 PRR19 PRRC2A PRRC2B PRUNE1 PRXL2B PSPN PTCD1 PTGES3L-AARSD1 PTGR3 PTMS PUM1 PUM2 PWWP2B PWWP3A QDPR R3HCC1 R3HDM4 RAB11B RAB35 RAB3D RAB40C RAB4A RABGAP1 RABIF RABL2A RABL2B RAD50 RAD52 RAD9A RAI1 RALA RALGDS RALGPS2 RAP1GDS1 RAPGEF5 RAPGEF6 RAPGEFL1 RASL10B RASSF5 RBBP9 RBM23 RBM33 RBM4B RBM5 RBM6 RBMXL1 RCBTB1 RCHY1 RDH13 RERE REXO5 RFX1 RFX4 RGS12 RGS9 RHOBTB2 RIC8B RIMKLB RMC1 RMND5B RNASE10 RNF113A RNF144A RNF146 RNF220 RNF24 RNF25 RNF38 RNF40 RNMT RNPC3 RPAIN RPRD2 RRN3 RSF1 RSRC1 RTL10 RTL5 RTL6 RUNDC1 RUVBL2 RYBP S100PBP SAMD1 SBNO1 SC5D SCAF1 SCMH1 SCN8A SCRIB SCRN1 SCYL3 SDHAF1 SDK2 SEMA4D SEMA6A SENP7 SEPTIN7 SERF1B SESTD1 SETD1B SETD2 SETD4 SETD5 SFI1 SGTA SH2B1 SH3GLB2 SH3RF1 SHC3 SHLD3 SIAH1 SIK2 SIK3 SIKE1 SIN3B SIRT3 SIRT6 SLC13A3 SLC25A11 SLC25A29 SLC25A34 SLC25A44 SLC27A3 SLC27A4 SLC29A4 SLC35B4 SLC35E3 SLC38A1 SLC39A10 SLC39A6 SLC43A2 SLC67A2 SLC68A1 SLC7A10 SLC7A6 SLX4 SMARCC2 SMG1 SMG7 SMG8 SMURF1 SNAP47 SNN SNRNP35 SNU13 SNX12 SNX15 SNX27 SOX12 SPATA2 SPEN SPIN2B SPPL3 SPRED3 SRC SREBF2 SRGAP1 SRR ST3GAL3 ST7 STAC3 STAM STAMBPL1 STARD3NL STAU1 STK11IP STK32C STRN4 SUCLA2 SUGP2 SULT1A3 SUOX SURF6 SVBP SYNE2 SYNGAP1 SYNRG TACC2 TADA1 TAF1 TANC2 TAOK2 TARBP1 TARS3 TATDN2 TATDN3 TBC1D10B TBC1D22B TBC1D3D TBC1D3L TBCB TBKBP1 TCAF1 TCEANC TCF4 TDRP TERF2 TET3 THAP1 THAP10 THAP3 THAP5 THAP8 THNSL1 THNSL2 THPO TIGD1 TIGD5 TIPRL TLE3 TLE5 TM7SF2 TMEM116 TMEM121B TMEM128 TMEM169 TMEM183A TMEM185A TMEM198 TMEM269 TMEM44 TMEM53 TMEM81 TMEM86B TMSB4Y TMTC2 TNFRSF21 TNFRSF25 TNFRSF6B TNIK TNK2 TNPO2 TNRC18 TOMM70 TOP2B TOX TOX2 TP53BP1 TPGS2 TPRN TRABD2B TRAFD1 TRAK1 TRAPPC11 TRAPPC8 TRIB1 TRIM33 TRIM35 TRIM62 TRIM68 TRIM73 TRMT61B TSC1 TSC2 TSG101 TSNARE1 TSPAN2 TSSC4 TSTD2 TTC19 TTC28 TTC39C TTC5 TTC7B TTL TTPAL TUBGCP4 TUBGCP6 TUG1 TUNAR TUSC1 TUSC2 TUSC3 TYW2 UBAC1 UBE2D1 UBE2V2 UBFD1 UBN2 UBQLN1 UBQLN2 UBR4 UBR5 UBXN7 UCP3 ULK3 UNC13D UNC5CL UNK UPF3A UPK3BL1 UPK3BL2 UQCRC2 USF1 USF3 USP19 USP21 USP22 USP24 USP30 USP33 USP47 USP49 UTP23 UVSSA VAPA VARS2 VAV2 VBP1 VDAC3 VGF VKORC1L1 VPS16 VPS45 VPS4A VSIG10L VTA1 VTCN1 VTN VWA7 WAS WASF1 WASHC1 WASHC2C WDR20 WDR27 WDR6 WDR82 WDR91 WIZ WRNIP1 WSB1 WTIP WWP2 XAB2 XPA YEATS2 YWHAB YWHAQ YY1AP1 ZBED1 ZBTB17 ZBTB22 ZBTB33 ZBTB43 ZBTB45 ZBTB48 ZBTB49 ZBTB5 ZBTB8A ZC3H3 ZC3H7B ZCCHC14 ZCCHC17 ZCCHC2 ZDHHC11 ZDHHC13 ZFAND4 ZFHX3 ZFP41 ZFP62 ZFP64 ZFR ZFYVE19 ZKSCAN1 ZKSCAN2 ZKSCAN3 ZKSCAN4 ZKSCAN5 ZKSCAN7 ZKSCAN8 ZMYM3 ZNF135 ZNF138 ZNF142 ZNF154 ZNF16 ZNF169 ZNF182 ZNF19 ZNF197 ZNF2 ZNF205 ZNF211 ZNF213 ZNF222 ZNF223 ZNF230 ZNF235 ZNF236 ZNF248 ZNF251 ZNF263 ZNF276 ZNF282 ZNF287 ZNF300 ZNF302 ZNF311 ZNF316 ZNF317 ZNF318 ZNF319 ZNF320 ZNF322 ZNF331 ZNF333 ZNF335 ZNF337 ZNF341 ZNF346 ZNF354A ZNF354B ZNF354C ZNF358 ZNF362 ZNF391 ZNF414 ZNF416 ZNF423 ZNF432 ZNF446 ZNF497 ZNF500 ZNF502 ZNF512B ZNF514 ZNF532 ZNF549 ZNF550 ZNF558 ZNF569 ZNF574 ZNF579 ZNF580 ZNF582 ZNF585B ZNF609 ZNF614 ZNF623 ZNF629 ZNF668 ZNF669 ZNF672 ZNF677 ZNF692 ZNF70 ZNF708 ZNF721 ZNF74 ZNF746 ZNF75D ZNF764 ZNF768 ZNF775 ZNF777 ZNF778 ZNF783 ZNF785 ZNF786 ZPR1 ZSCAN1 ZSCAN20 ZSCAN9 ZSWIM3 ZSWIM9 ZUP1

Column: 41598_2025_89334_MOESM7_ESM.xlsx-Sakai_Y_Sci_Trans_Med_2011-Bait
Genes (26): ARX ATRX CACNA1C CDKL5 CTDSP1 DLG4 DNMT1 FMR1 FOXP2 FXR1 FXR2 HOXA1 MBD1 MBD2 MYCBP2 NF1 NLGN3 NUFIP2 PTEN SHANK3 SIN3A SMARCA2 TSC1 TSC2 UBE3A YBX1

Column: 41598_2025_89334_MOESM7_ESM.xlsx-Sakai_Y_Sci_Trans_Med_2011-Prey
Genes (521): AATF ABHD17A ABI1 ABI2 ACLY ACOT7 ACTB ACTG1 ACTN1 ACTN2 ADAM12 ADAMTSL2 ADAMTSL4 ADGRB2 ADGRL1 AGAP3 AGRN AKT1 ALAS1 ALDOA ALDOC ANKIB1 ANKRD24 ANKRD35 ANKRD40 ANKS3 ANO10 AP2M1 APC2 APP ARHGAP22 ARHGAP44 ARHGEF7 ARL6IP5 ARPC2 ARPC5L ASB8 ATN1 ATXN1 ATXN2L AXIN1 AXIN2 BAIAP2 BCKDK BCL11A BEGAIN BEND5 BEND7 BEX4 BHLHE40 BICD1 BLTP3B BSDC1 BSG BTBD2 BTBD6 C18orf32 C1QBP CA10 CALCOCO1 CALCOCO2 CAMK2A CAMK2B CAMK2G CAPN3 CAPRIN1 CASC3 CBS CCAR2 CCBE1 CCDC136 CCDC88B CCDC92 CCT3 CD163 CD81 CDC123 CDR2 CDYL CEP72 CEP89 CFL1 CHRD CIBAR1 CLTA CLU CNIH1 CNTRL CNTROB COBL COG6 COIL COMT COPE COPS6 COQ5 CORO1A CORO1B CORO6 COXFA4L2 CPAP CPLANE1 CRELD1 CRELD2 CSNK1D CSNK2B CTBP1 CTBP2 CTNNB1 CTTN CUEDC2 CXXC1 CYP51A1 CYTIP DAB2IP DACH2 DBF4B DBNL DCTD DCTN1 DCTN2 DCTPP1 DDB1 DEAF1 DGKD DHRS4L2 DKK3 DLG2 DLG4 DLGAP1 DLGAP2 DLGAP3 DLGAP4 DMRTC1B DNAJA3 DNM2 DVL3 ECH1 ECHS1 ECM1 EDC4 EEF1A1 EEF1G EFEMP1 EFEMP2 EFS EGFL7 EID1 EIF3A ELAVL1 EML1 ENO1 ENSA ERI3 ERVFRD-1 EVL EWSR1 FAM13A FAM221A FBF1 FBLN1 FBLN2 FBLN5 FBN1 FBXO7 FHL2 FHL3 FKBP8 FLAD1 FLNA FLNB FN1 FRS3 FRYL FSCN1 FTH1 FXR1 FXR2 GAPDH GCC1 GEMIN8 GFAP GLYR1 GOLGA2 GOLGA3 GOT1 GPATCH1 GPR162 GPS1 GPSM1 GPSM2 GRIN2A GRIP1 GRIP2 GRIPAP1 GRN HAGH HECW1 HGS HIVEP1 HLA-DRB5 HMG20A HNRNPC HNRNPH2 HNRNPK HNRNPM HNRNPR HNRNPUL1 HOMER2 HOMER3 HOOK2 HPRT1 HSP90AB1 HSPB1 ICA1 IFT88 IGFBP6 IGSF9 IK IMPDH2 INA IPO13 ITGBL1 ITPRID2 ITSN1 JAG2 JAKMIP1 KANSL2 KCNN1 KCTD1 KCTD13 KHDRBS1 KHDRBS3 KIAA0232 KIAA1549L KIF17 KIF1C KIF5A KIF7 KLC1 KLC4 KRT18 KRTAP4-11 L3MBTL1 L3MBTL3 LAMA5 LAMB2 LAMC1 LAP3 LDHB LIMS2 LINGO1 LRRC73 LRSAM1 LSM14A LTBP1 LTBP3 LTBP4 LUC7L LUC7L2 LZTS2 MAD1L1 MAGED1 MAGI3 MAPK10 MAPK7 MAPK8IP3 MAPKBP1 MBIP MBOAT7 MBP MCM6 MCRS1 MDFI MDH2 MEGF10 MEGF11 MEGF6 MEGF8 MIPOL1 MKRN1 MLH1 MLLT11 MOAP1 MPND MPP1 MPRIP MRM3 MRPL21 MSANTD3 MT-CO1 MT-CO2 MT-ND1 MT-ND6 MTUS2 MVP MX1 MYH10 MYH9 MYO5B N4BP3 NASP NBPF15 NCKIPSD NDUFB9 NECAB2 NECAB3 NEFL NELL1 NELL2 NGRN NINL NKD2 NME1 NME1-NME2 NME3 NOMO1 NONO NOTCH1 NOTCH2 NOTCH3 NR1D1 NRBF2 NUCB1 NUP133 NUP62 OAZ1 OPLAH PABPN1 PAFAH1B3 PAICS PCCB PCED1A PCMT1 PCYT2 PDE9A PDHB PEBP1 PEX19 PEX5 PFKL PHC1 PHC2 PHF12 PHLDB1 PI4KB PIAS3 PICK1 PKM PLEKHA4 PLEKHM1 PLSCR1 PML PNMA1 POMGNT1 PPFIA2 PPHLN1 PPP1R12C PPP1R13L PPP1R9B PPP2R3B PRKCSH PRMT1 PRMT2 PRR13 PRR16 PRXL2A PSMC3 PSMC5 PSMD4 PSME1 PSME3 PSPC1 PUF60 PYCR1 PYCR2 PYCR3 QSOX1 R3HDM1 RABAC1 RAD54L2 RAI2 RALBP1 RALYL RASSF4 RBFOX2 RBM26 RBM45 RBM5 RGPD8 RIC3 RPIA RPL3 RPL4 RPRD2 RPS5 RPSA RTN3 RUNDC3A RUSC2 RYBP SAFB2 SAMD1 SCMH1 SCYL3 SEC31A SELENOW SERPINB6 SERPINI1 SERTAD1 SETD2 SF3B2 SFPQ SH3GL2 SH3GL3 SH3GLB2 SHANK1 SHARPIN SIPA1 SIPA1L1 SIRT2 SLC13A3 SLC22A17 SLC25A3 SLC48A1 SLIT1 SLIT2 SMARCC2 SMN2 SNAPC2 SND1 SNRPN SNURF SOD1 SORBS2 SORBS3 SOX5 SPAG5 SPARCL1 SPECC1 SPRY1 SPRY2 SPRYD3 SPTBN4 SRRT SRSF9 SSC4D SSNA1 STAB1 STK32C STMN4 STUB1 SUPT4H1 SYNGAP1 SYNPO SYT5 TACC2 TACC3 TANK TASOR2 TBC1D9 TBC1D9B TBR1 TCF25 TDRD7 TFCP2 TFIP11 TGFB1I1 THOC3 THRAP3 TJAP1 TLE5 TMEM14C TMPO TNC TNFAIP1 TNIP1 TNIP2 TP53 TRAF2 TRAF3 TRAP1 TRIM27 TRIM3 TRIM9 TRIOBP TRIP10 TSG101 TSN TTLL5 TUBA1C TUBB TUBB2B TUT4 UBAP2L UBP1 UCHL1 USPL1 UXS1 VCP VIM VMAC VPS18 VWCE VWF WDR59 WDR74 WRNIP1 WWP1 YAF2 YY1AP1 ZCCHC2 ZFPM2 ZFTRAF1 ZMYND8 ZNF212 ZNF384 ZNF423 ZNF821 ZNRF3 ZSWIM8

Column: 41598_2025_89334_MOESM7_ESM.xlsx-Konopka_G_Mol_Psychiatr_2012-Gene_Symbol
Genes (2209): A4GALT ABAT ABCA4 ABCA7 ABCC5 ABCC8 ABCC9 ABCE1 ABHD1 ABHD11 ABI1 ABL2 ABLIM1 ABLIM2 ACADS ACAT2 ACKR1 ACOT12 ACOT7 ACOT9 ACOX1 ACP6 ACSS2 ACTG2 ACTRT3 ACVR1 ACVR1B ADA2 ADAM12 ADAMTS1 ADAMTS10 ADAMTS14 ADAMTS3 ADAMTS6 ADAMTS7 ADAMTS9 ADAMTSL2 ADAMTSL4 ADCY9 ADD3 ADGRV1 ADH4 ADHFE1 ADM ADORA1 ADORA2A ADRA1A ADRA1B AFF3 AGO4 AHCTF1 AHI1 AIFM1 AK5 AKAP12 AKIRIN1 AKNA AKR1C2 AKT1S1 ALAD ALDH16A1 ALDH1A1 ALDH1A2 ALDH1B1 ALDH4A1 ALDH6A1 ALDOC ALG8 ALKBH8 ALPK1 ALPL AMBN AMD1 AMER2 AMH AMMECR1 AMT ANAPC1 ANGEL1 ANGPT1 ANGPT2 ANK1 ANKDD1A ANKFN1 ANKLE1 ANKRD12 ANKRD16 ANKRD34A ANKRD37 ANKRD39 ANKRD44 ANKRD50 ANKRD6 ANKRD9 ANKS1B ANOS1 ANTXR1 ANXA2 ANXA2R AOX1 AP2A2 AP3B2 APBB3 APC APC2 APOE APOL2 APOL4 APRT AQP1 AQP4 ARFGEF2 ARG2 ARHGAP10 ARHGAP11A ARHGAP20 ARHGAP29 ARHGEF3 ARHGEF39 ARHGEF4 ARHGEF7 ARID3A ARID4A ARID5A ARL4A ARL4D ARL9 ARPC1B ARPP21 ARSF ARSI ASB6 ASB7 ASB9 ASGR1 ASH1L ASIC2 ASIC4 ASL ASPH ASRGL1 ASS1 ASTN1 ASTN2 ATAD3B ATAT1 ATG16L1 ATIC ATP13A2 ATP1B1 ATP2B1 ATP2B2 ATP2B4 ATP5MC1 ATP6V0A2 ATRN ATRNL1 AVEN AVL9 AVPI1 B3GALT2 B3GAT2 B3GLCT BACE2 BAMBI BARD1 BATF3 BAX BBS12 BBS9 BCAN BCAS3 BCAT2 BCL2L12 BCO1 BDNF BGN BHLHE41 BICRAL BIN3 BIRC5 BLCAP BMF BMP2 BMP6 BMPR2 BNIP3L BOC BOK BOLA2 BPTF BRCA1 BRD10 BRI3BP BRINP2 BRINP3 BRMS1 BRSK1 BRWD1 BSN BST2 BTBD7 BTD BTG3 BTN3A2 BTN3A3 BUB1 BUB1B BUB3 C10orf67 C10orf90 C17orf75 C18orf54 C19orf18 C1QBP C1QTNF5 C1R C1S C1orf115 C1orf159 C1orf162 C1orf21 C1orf53 C1orf94 C21orf58 C3AR1 C3orf52 C8orf34 C8orf58 C9orf72 CA10 CA12 CA4 CA8 CAB39L CACNA1C CACNA1E CACNA2D2 CACNA2D3 CACNB2 CACNB3 CACNG2 CACNG3 CACNG5 CACNG6 CAD CADM1 CADPS CALB2 CALU CAMK1 CAMK1D CAMK1G CAMK2D CAMK2G CAMSAP3 CAPN3 CARS1 CASP3 CASP7 CASQ1 CASZ1 CAV1 CAV2 CAVIN1 CBFA2T2 CBLN1 CBLN2 CBLN4 CBR3 CBS CBX4 CBX7 CCDC178 CCDC190 CCDC191 CCDC22 CCDC3 CCDC34 CCDC80 CCDC85B CCKBR CCM2 CCND1 CCNE1 CCNG2 CCPG1 CCR10 CCR7 CCSAP CCT6A CD1D CD200 CD24 CD247 CD276 CD2AP CD5 CD59 CD74 CD83 CD8A CD9 CDADC1 CDC42EP2 CDC42EP4 CDC6 CDC7 CDCA3 CDCA4 CDCP1 CDH1 CDH3 CDK12 CDK3 CDK5R1 CDKL2 CDKL4 CDKN1B CDKN1C CDKN2B CDKN2C CDO1 CDON CDR2 CDS1 CEACAM1 CELF2 CELF3 CELF4 CELSR3 CEMIP CENPF CENPN CENPO CENPQ CENPU CENPW CEP112 CEP152 CEP170 CEP19 CEP72 CER1 CERS4 CES1 CFAP206 CFAP410 CFAP46 CFAP52 CFAP61 CFAP70 CFB CFI CGREF1 CHAC2 CHAF1A CHAF1B CHCHD10 CHCHD7 CHD1 CHD5 CHEK2 CHGB CHN2 CHRFAM7A CHRM1 CHRNA1 CHRNA7 CHRNA9 CHRNB1 CHST2 CHST8 CHST9 CHTF18 CHTF8 CIMAP3 CITED2 CKAP2 CKMT2 CKS1B CKS2 CLASP2 CLDN23 CLDN3 CLEC4A CLGN CLMP CLN6 CLPSL2 CLSTN2 CLSTN3 CLTB CLU CMTM4 CMTM7 CMTM8 CNFN CNGA3 CNN2 CNNM4 CNRIP1 CNTFR CNTN2 CNTN6 CNTNAP4 COA4 COL11A1 COL11A2 COL16A1 COL18A1 COL1A2 COL22A1 COL23A1 COL27A1 COL8A1 COL9A1 COL9A2 COL9A3 COLEC12 COLQ COMTD1 COQ8A CORO2B COTL1 CPA4 CPLX1 CPLX2 CPM CPNE6 CRABP2 CRB1 CREB5 CRH CRIM1 CRIP1 CRISPLD1 CRLF3 CRMP1 CRTAC1 CRY1 CRYM CSF1 CSF1R CSNK2A1 CSPG4 CSRNP1 CSRNP3 CSRP2 CSTF1 CTHRC1 CTNNA2 CTPS2 CTSA CTSB CTSC CTSF CTSK CTSO CTTN CUL7 CUX1 CUX2 CX3CL1 CXCL14 CXCR4 CXXC4 CYP1B1 CYP26B1 CYP27B1 CYP2E1 CYP2J2 CYP2U1 CYRIA CYTL1 CYYR1 DAB2IP DACT1 DACT2 DAPK1 DARS2 DAW1 DAXX DBNDD1 DBP DCAF11 DCBLD1 DCDC2 DCLK2 DCPS DCTPP1 DDIT3 DDIT4L DDX11 DDX20 DDX21 DDX31 DEK DENND1A DEPDC1B DEPDC4 DERL3 DERPC DESI1 DGKA DGKB DGKD DGKG DGKI DHCR7 DHDH DHODH DHRS3 DHX34 DHX58 DIAPH1 DIO3 DIP2A DIPK1C DIRAS2 DISP2 DIXDC1 DLAT DLX2 DLX5 DMXL2 DNA2 DNAAF11 DNAH11 DNAH7 DNAH9 DNAI1 DNAJC1 DNASE1L2 DNER DNM1 DNM1L DNM3 DNMT3B DOCK1 DOCK11 DOCK3 DOCK5 DORIP1 DOT1L DPAGT1 DPH2 DPP10 DRC10 DRC11 DRC2 DRC3 DRC9 DRD3 DRD4 DSCAML1 DSE DSN1 DTD2 DUSP23 DUSP4 DUSP5 DUSP6 DUSP8 DYNC1I1 DYRK1B DYRK3 E2F3 E2F8 EBP ECD ECE2 ECM2 ECPAS EDN3 EEF1D EEF2KMT EFCAB11 EFHD2 EFNB1 EFS EGF EHD2 EHD4 EIF2AK4 EIF3C EIF4EBP1 EIF4G1 EIF5A ELAPOR1 ELAPOR2 ELF2 ELF3 ELK3 ELK4 ELL3 ELOA ELOVL1 ELP5 EMC6 EME1 EMID1 EMILIN1 EMILIN2 EML4 ENAH ENOSF1 ENPP3 ENPP4 ENTPD6 ENTPD7 ENTREP1 ENTREP3 EPAS1 EPC1 EPHA2 EPHA3 EPHA4 EPHA5 EPHB1 EPHB2 EPHB3 EPHB4 EPHX2 EPS8L1 ERC2 ERF ERGIC1 ERP27 ERP44 ERRFI1 ESPL1 ESPN ESRRG ESS2 ETNK1 ETS1 ETV5 EVA1C EXOSC4 EXOSC5 EXOSC9 EXPH5 EXTL1 EXTL3 EYA2 EYA3 EZH2 F3 FABP3 FAIM FAM107B FAM110D FAM111B FAM135B FAM167A FAM181A FAM20C FAM216A FAM217B FAM222A FAM43B FANCA FANCB FANCC FANCD2 FANCG FAP FARP1 FARSA FASTKD4 FAXDC2 FBLIM1 FBLN2 FBLN5 FBXL14 FBXL6 FBXO15 FBXO17 FBXO9 FCGRT FCRLA FDXR FERMT3 FEZF2 FGD5 FGF13 FGF3 FGFBP3 FGFR2 FHIP2A FHOD3 FIBP FIG4 FKBP5 FKBPL FLCN FLNA FLNC FLRT1 FLRT2 FLRT3 FLVCR2 FMN2 FMNL3 FNDC5 FOLR1 FOXJ1 FOXO3 FRAT1 FRMD4A FRMD5 FRMD6 FRMPD4 FSCN2 FSD1 FSD1L FSIP1 FSTL5 FUOM FUT8 FZD8 G3BP1 G6PD GABARAPL1 GABBR1 GABRA5 GAD1 GADD45GIP1 GAL GALE GALNT10 GALNT15 GALNT17 GALNT18 GALR1 GARIN1B GAS1 GAS6 GAS7 GASK1B GBP5 GBX2 GCG GCHFR GCK GCLM GDF10 GDPD2 GEM GEMIN6 GFAP GFM2 GFRA2 GGCT GGN GK GLCCI1 GLDC GLDN GLRA2 GLRX2 GLT8D2 GLUL GLYATL2 GM2A GMNN GMPPA GMPPB GNA14 GNAO1 GNAS GNG11 GNL3 GNPNAT1 GNPTG GOLGA7B GOLGA8B GOLM2 GPATCH2 GPATCH4 GPC2 GPC5 GPD1 GPER1 GPI GPN1 GPR162 GPR176 GPR3 GPR37 GPR75 GPR83 GPR88 GPX3 GRAMD1C GRAMD2B GRB10 GRHL3 GRIA3 GRIK1 GRIN1 GRIP1 GRK4 GRK5 GRM3 GRM8 GRP GSDMD GSTO1 GSTT2 GTPBP2 GUCA1B GUCY1A1 GUCY1A2 GUCY1B1 GYG2 GYS1 H2AC25 H2AC8 H2BC12L H2BC5 H3-3B H3C3 H4C14 H4C5 H4C8 HAUS8 HCAR3 HDC HECA HEMK2 HEPACAM HERC1 HERC5 HERC6 HGF HID1 HIF1A HK1 HKDC1 HLA-DMA HLA-DOA HLA-DPA1 HLA-DPB1 HLA-DQA1 HLA-DRB4 HMBS HMGA1 HMGA2 HMGB1 HMGB2 HMGCR HNMT HOMER1 HPCA HPCAL4 HPDL HPS1 HRK HS3ST5 HSD11B1 HSD17B14 HSD3B7 HSPA1L HSPA2 HSPA4 HSPB2 HSPB8 HTATIP2 HYAL3 HYDIN IARS1 ICA1L ICAM3 ID3 ID4 IDE IDI1 IDNK IDS IER2 IFFO1 IFI27 IFI30 IFI35 IFI6 IFIH1 IFIT1 IFIT2 IFIT3 IFRD2 IGFBP7 IGSF1 IGSF21 IGSF3 IKBIP IL11 IL17RD IL18BP IL1RAPL1 IL27RA IL37 IL7R IMMP2L IMP4 INA INAVA INCENP ING5 INHBB INKA2 INSIG1 INSM1 IQCN IQGAP1 IQGAP2 IQSEC2 IRAK2 IRF1 IRF5 IRX5 ITGA3 ITGA7 ITGB3BP ITGB4 ITGB8 ITPA ITPKB ITPRID2 ITPRIP ITPRIPL1 ITSN1 IZUMO4 JAG1 JAG2 JAKMIP2 JMJD1C JMJD6 JPH3 JPH4 JUN JUP KANK1 KANK2 KANK4 KAT5 KAT6B KBTBD7 KCNA5 KCNAB1 KCND1 KCND3 KCNF1 KCNIP1 KCNIP3 KCNIP4 KCNJ10 KCNJ2 KCNJ8 KCNK10 KCNK2 KCNK4 KCNMA1 KCNN3 KCNN4 KCNT1 KCNT2 KCTD16 KCTD17 KCTD9 KDELR3 KDM6B KHDC1 KIAA0513 KIAA1217 KIAA1958 KIF15 KIF17 KIF18A KIF23 KIF26B KIF5A KIFC2 KIRREL1 KIT KITLG KIZ KLF11 KLF9 KLHDC4 KLHDC9 KLHL17 KLHL2 KLHL28 KLHL3 KLHL4 KLK3 KMT2A KMT2C KMT2E KMT5A KNL1 KPNA2 KRIT1 KRT75 KTN1 L1CAM LAMA1 LAMA2 LAMA3 LAMA4 LAMB1 LAMB3 LAMC1 LAMP2 LARP6 LAT2 LCA5 LCTL LDB2 LDHD LDLR LEF1 LEFTY1 LETM1 LETMD1 LFNG LGALS12 LGALSL LIAS LIME1 LIMK1 LIMK2 LIMS1 LIN9 LINGO1 LMBR1L LMBRD1 LMNA LMO3 LMTK3 LNX1 LONRF2 LOX LOXL4 LPAR2 LPAR4 LPP LRATD1 LRCH2 LRFN2 LRFN5 LRP1 LRR1 LRRC24 LRRC3B LRRC4C LRRCC1 LRRN2 LRRTM2 LRRTM4 LSM10 LSP1 LSS LTBP3 LUC7L3 LURAP1 LY96 LYPD1 LZTS1 MACROD2 MAEL MAFB MAFF MAGI1 MAGI3 MAK16 MAMDC2 MAMLD1 MAN2A2 MANEAL MANSC1 MAOA MAP1B MAP2 MAP3K14 MAP3K4 MAP3K7CL MAP4K2 MAP4K4 MAP7 MAPK8IP1 MAPK8IP2 MAPT MASTL MATR3 MAVS MBNL2 MBOAT2 MC5R MCAM MCC MCF2 MCMBP MCTP1 MCTS1 MDGA1 MDH1B ME1 ME3 MED12L MED13L MED8 MEGF10 MET METRN METTL1 METTL27 MEX3B MFAP3L MFSD12 MGARP MGAT4C MGP MICALL1 MICALL2 MICB MITF MIX23 MKI67 MKKS MLC1 MLF1 MLLT1 MMP16 MMP17 MMP28 MMP3 MMRN1 MMS22L MN1 MND1 MOB3B MORN3 MORN5 MPP4 MPPED2 MPRIP MPV17L2 MR1 MRE11 MRFAP1L1 MRPL11 MRPL17 MRPL19 MRPL20 MRPL24 MRPL35 MRPL4 MRPL43 MRPL47 MRPS12 MRPS18A MRPS30 MRPS34 MRRF MRTO4 MS4A6A MSH5 MSI2 MSMO1 MSRB3 MT1F MT1H MTARC2 MTFP1 MTFR1 MTG1 MTM1 MTMR2 MTMR7 MTRR MTSS1 MTTP MTUS1 MVK MXI1 MYB MYBPC1 MYBPHL MYC MYCBP MYH9 MYLIP MYLK MYLK2 MYO16 MYO19 MYO1C MYO1E MYO3B MYO5C MYO9B MYOZ3 MYRFL MYT1 MYT1L N4BP2L1 NAE1 NANOS1 NAPB NBEAL1 NCALD NCAM1 NCAM2 NCAPD3 NCAPH NCOA7 NDC1 NDC80 NDRG1 NDRG4 NDUFAF2 NDUFAF4 NDUFB1 NECTIN1 NEDD4 NEDD4L NEDD9 NEK11 NEK2 NELFE NETO1 NEURL3 NEXMIF NEXN NF2 NFIA NFIC NFIL3 NFKB2 NFKBIB NGEF NHLRC2 NIN NINJ1 NIP7 NKAIN4 NKD1 NKD2 NLRP2 NMB NME1 NME1-NME2 NME2 NME4 NMNAT3 NMU NNAT NOC3L NOC4L NOCT NOL4 NOL9 NOP16 NOP58 NOTCH4 NOVA1 NOX3 NOXA1 NPAS2 NPB NPM3 NPPA NPSR1 NQO1 NR2C2AP NR2E1 NRG1 NRG4 NRGN NRIP3 NRM NRN1 NRP2 NRSN1 NRXN1 NSD1 NSD2 NSG2 NTHL1 NTN4 NTNG2 NTSR2 NUDT22 NUF2 NUP155 NUP188 NUP210 NUP35 NUP50 NUP98 NUPR1 NXN NXPH3 OASL OCIAD2 ODAD2 ODF2 OGA OGFRL1 OGN OLFM1 OLFM4 OLFML2A OLFML3 OLIG2 OPCML OPLAH OR1C1 OR1I1 OR6B1 OSBPL2 OSBPL3 OTOF OTULIN OXCT2 P2RX5 P2RY1 P2RY13 P4HA2 PABIR2 PABPC5 PACRG PACSIN1 PAG1 PAICS PAK1IP1 PAK3 PAK5 PALM PAMR1 PANK3 PANX2 PAPLN PAPSS2 PAQR9 PARPBP PARVB PATJ PBX1 PCBP3 PCDH17 PCDH19 PCDH20 PCDH7 PCDH9 PCDHA2 PCDHA3 PCDHA4 PCDHA7 PCDHAC1 PCDHB10 PCDHB11 PCDHB2 PCDHB4 PCDHB9 PCDHGC3 PCGF2 PCGF5 PCGF6 PCIF1 PCMTD1 PCNA PCNX2 PCSK1N PCYT2 PDE1C PDE4D PDE4DIP PDE7B PDE8B PDGFD PDGFRA PDGFRB PDIA5 PDK3 PDLIM1 PDLIM7 PDP1 PDZRN3 PDZRN4 PEG10 PELI2 PFAS PGAP1 PGBD3 PGBD5 PGM5 PHACTR1 PHACTR3 PHF14 PHF19 PHF20L1 PHKA2 PHLDA1 PHTF2 PI4K2A PIEZO1 PILRA PIM3 PINX1 PIP4P2 PIP5K1B PIPOX PITX2 PKIA PKIB PKM PKNOX2 PLA2G12A PLA2G3 PLAAT3 PLAAT4 PLAG1 PLAUR PLCB4 PLCD4 PLCH1 PLCH2 PLCXD3 PLEKHA1 PLEKHA6 PLEKHF1 PLEKHG2 PLEKHG4 PLEKHH1 PLEKHJ1 PLK1 PLK2 PLP2 PLPP2 PLPP3 PLPP5 PLPP7 PLPPR4 PLSCR1 PLTP PLXNA1 PLXNC1 PNCK PNISR PNKP PNOC PNPLA7 PNRC1 POC1A POFUT1 POGLUT2 POGLUT3 POLA1 POLA2 POLD1 POLE POLE4 POLR1G POLR2J POLR3D POLR3G POLR3K PORCN POU2F1 POU3F4 PPAN PPARGC1A PPM1B PPM1G PPP1R14A PPP1R1B PPP1R3B PPP2R1B PPP2R2C PPP2R3B PPRC1 PPT2 PPY PRDM1 PRDM16 PRDM2 PRIM1 PRIM2 PRKAB2 PRKAG2 PRKCB PRKCD PRKCQ PRKCZ PRKDC PRKX PROCR PRPF40B PRPS2 PRRT1 PRRT2 PRRX1 PRSS27 PRSS53 PSD3 PSEN1 PSMC3IP PSMD12 PSMG1 PSRC1 PSTPIP2 PTGR1 PTGR2 PTGS1 PTH2R PTHLH PTK2 PTK2B PTPN3 PTPN9 PTPRD PTPRE PTPRG PTPRK PTPRO PTPRR PTPRT PTRH2 PUM3 PURA PUS1 PUSL1 PXMP4 PXN PYCR3 PYGB PYGL QPCTL QTGAL RAB11FIP4 RAB15 RAB20 RAB30 RAB32 RAB33B RAB34 RAB37 RAB3B RAB3IL1 RAB7B RAD51D RAD54B RANBP1 RANGAP1 RARB RARRES1 RASA1 RASA3 RASAL2 RASD1 RASD2 RASGRF2 RASGRP3 RASL11B RASSF5 RAX2 RBBP8 RBFA RBL1 RBM33 RBMS2 RBP1 RBP7 RBPMS2 RCAN1 RCAN3 RCBTB2 RCOR2 RDH12 RDH5 RDM1 RECQL REEP4 RELB RELL2 RENBP REPS2 RERE RET REV3L RFC2 RFC3 RFFL RFLNB RFX2 RFX7 RFXANK RGCC RGMB RGS11 RGS12 RGS19 RGS2 RGS3 RGS4 RGS9BP RHBDL1 RIC3 RIMBP2 RIMKLA RIMKLB RIMS3 RIMS4 RIN1 RIPOR2 RIPPLY3 RIT2 RLN3 RNASEH2A RND1 RNF112 RNF128 RNF19B ROBO2 ROM1 ROPN1L ROR1 RPA3 RPE65 RPL13 RPL14 RPL23A RPL34 RPL36 RPL36A RPL8 RPP25 RPP25L RPP40 RPRD2 RPRM RPRML RPS24 RPS6KA1 RPS6KA2 RPS6KA3 RRAGB RRP7A RRS1 RSBN1 RSPH1 RSPH4A RSU1 RTKN RTL5 RTN1 RTN2 RTN3 RTN4 RUFY2 RUFY3 RUMY1 RUNDC3B RUNX1 RUNX1T1 RUNX2 RUVBL1 S100A11 S100A13 S100A3 S100A4 S100A6 S100B SAMD9L SAPCD1 SATB1 SATB2 SCAMP5 SCARA3 SCD5 SCFD2 SCG2 SCGN SCLY SCN1A SCN2B SCN3B SCNN1B SCNN1D SCRT2 SCUBE2 SDC1 SEC24A SEC24D SEH1L SELENBP1 SELENOI SELENON SEMA3A SEMA3B SEMA5B SEMA6C SENP5 SEPSECS SEPTIN4 SEPTIN5 SEPTIN6 SERINC1 SERINC2 SERPINA3 SERPINB8 SERPINE1 SERTAD3 SERTAD4 SESN1 SESN3 SETBP1 SEZ6 SFPQ SFXN2 SFXN3 SGIP1 SGK1 SGK3 SH2D3C SH3BGRL2 SH3D19 SH3GL3 SH3PXD2B SH3RF1 SHANK2 SHB SHC1 SHC3 SHD SHISA2 SHKBP1 SHLD2 SHMT1 SHQ1 SHTN1 SIGMAR1 SIPA1 SIX4 SKP2 SLC13A5 SLC15A3 SLC16A13 SLC16A4 SLC16A9 SLC17A8 SLC18A1 SLC19A1 SLC1A1 SLC1A2 SLC20A1 SLC22A15 SLC22A17 SLC22A5 SLC25A10 SLC25A13 SLC25A26 SLC25A27 SLC25A34 SLC25A37 SLC26A6 SLC26A7 SLC29A1 SLC29A2 SLC2A13 SLC2A4RG SLC2A5 SLC2A6 SLC2A9 SLC35D1 SLC35E4 SLC35F2 SLC35G1 SLC35G2 SLC36A1 SLC38A1 SLC38A12 SLC39A3 SLC43A2 SLC43A3 SLC44A1 SLC44A5 SLC45A1 SLC45A3 SLC4A2 SLC5A3 SLC60A1 SLC67A1 SLC6A11 SLC6A12 SLC6A20 SLC7A1 SLC7A6 SLC8A3 SLC9A6 SLC9A9 SLCO4A1 SLF1 SLITRK5 SLX1A SLX9 SMAD6 SMARCD2 SMC2 SMC4 SMC6 SMCO4 SMOC2 SMYD3 SNCA SNRNP200 SNRPB SNTG1 SNTG2 SNX10 SNX16 SNX5 SOCS1 SOCS2 SORBS1 SORCS1 SORD SORT1 SOX12 SP4 SPAG8 SPAG9 SPARCL1 SPATA13 SPATA20 SPATA6 SPATC1L SPATS2L SPC24 SPC25 SPEN SPG7 SPINT2 SPOCD1 SPON1 SPOUT1 SPRED2 SPRED3 SPRY1 SPRY2 SPRY4 SPSB1 SPSB3 SPTBN1 SPTBN4 SPTLC2 SRD5A1 SREBF1 SREK1IP1 SRPX2 SRRM4 SS18 SS18L1 SSBP3 SSH1 SSH2 SSPN ST18 ST3GAL1 ST3GAL6 ST6GAL1 ST6GALNAC2 ST6GALNAC5 ST8SIA4 STAC2 STAMBPL1 STARD10 STARD13 STARD7 STAT4 STC1 STEAP2 STEAP3 STIL STIM1 STK10 STK17A STK24 STMN2 STMN4 STOX1 STRBP STRIP2 STX1A STXBP6 SULF1 SULT1A3 SULT1C2 SULT4A1 SURF2 SUSD4 SYDE1 SYN1 SYNDIG1 SYNE2 SYNGR1 SYNJ1 SYNJ2 SYNM SYT1 SYT13 SYT6 SYTL2 SYTL5 TAC3 TACR1 TADA2A TAF1B TAFA2 TAGLN TAGLN2 TARBP2 TARS1 TBC1D17 TBC1D31 TBC1D9 TCF12 TCF19 TCF4 TCN2 TCP1 TDP1 TEAD4 TEDC1 TEKT2 TENT5A TESC TESK2 TF TFAP2B TFAP2C TFB1M TFCP2L1 TFPI TGFB1I1 TGFB2 TGFBR3 TH THAP8 THBS4 THG1L THOC6 THRA THSD1 TIAM2 TIMM17A TIMM8A TIPE1 TJP2 TLE3 TLE4 TLE6 TLN2 TLR5 TM4SF1 TM4SF18 TMEM100 TMEM107 TMEM109 TMEM154 TMEM164 TMEM201 TMEM237 TMEM242 TMEM268 TMEM51 TMEM64 TMEM71 TMEM86A TMEM88 TMEM8B TMEM91 TMEM97 TMIE TMPO TMPRSS5 TMPRSS7 TMT1B TMTC2 TMTC4 TNFAIP8 TNFRSF10A TNFRSF10B TNFRSF10D TNFRSF25 TNKS TNNI3K TNPO1 TNRC6B TNS1 TNS3 TOE1 TOLLIP TOM1L2 TOP1MT TOP2A TOX2 TOX3 TP53I11 TP53INP1 TP53TG3 TPM1 TPM2 TPM3 TPP1 TPPP3 TPTE2 TRAF3 TRAF4 TRAF6 TRAF7 TRAK1 TRAM2 TRAPPC2 TRDMT1 TRIB2 TRIM13 TRIM2 TRIM22 TRIM36 TRIM46 TRIM5 TRIM52 TRIM68 TRIM69 TRIOBP TRIP10 TRNAU1AP TRO TRPM3 TRPM8 TRUB2 TSHZ1 TSLIG1 TSPAN13 TSPAN14 TSPAN15 TSPAN17 TSPAN33 TSPAN7 TSPOAP1 TSPYL2 TTC14 TTC21A TTLL12 TTLL3 TUBB6 TUBG1 TXNDC16 TXNDC5 TXNDC9 TXNIP U2AF1 UAP1 UBA1 UBC UBE2C UBE2D3 UBE2I UBE2L3 UBE2L6 UBN1 UCHL5 UCK2 UCN UFD1 UHMK1 ULK2 UNC5D UNC79 UNG UPB1 UPF2 UPP1 USP13 USP48 USP53 USP6 UTP15 UTP25 VAPA VARS1 VASP VAV3 VAX1 VEGFA VEZT VGF VIP VKORC1L1 VLDLR VPS13B VPS13D VPS41 VRK1 VWCE VXN WBP1L WDR12 WDR17 WDR19 WDR31 WDR33 WDR4 WDR46 WDR49 WDR5 WDR55 WDR62 WDR74 WDR97 WDSUB1 WEE1 WHAMM WHRN WIPF1 WLS WNK2 WNK4 WNT5A WSB1 WTIP WWC3 XKR4 XKR8 XPO4 XPOT XRCC3 YAF2 YBX2 YPEL2 YTHDC1 YWHAB ZBTB16 ZBTB47 ZBTB49 ZBTB7B ZDHHC1 ZDHHC18 ZDHHC2 ZEB2 ZFHX3 ZFHX4 ZFP2 ZHX3 ZKSCAN1 ZKSCAN7 ZMAT1 ZMYND10 ZMYND11 ZNF10 ZNF135 ZNF174 ZNF224 ZNF235 ZNF239 ZNF254 ZNF264 ZNF274 ZNF280D ZNF287 ZNF296 ZNF300 ZNF334 ZNF346 ZNF350 ZNF367 ZNF385B ZNF395 ZNF404 ZNF418 ZNF425 ZNF433 ZNF438 ZNF441 ZNF471 ZNF474 ZNF493 ZNF502 ZNF575 ZNF585A ZNF599 ZNF606 ZNF658 ZNF688 ZNF695 ZNF704 ZNF713 ZNF91 ZNRD2 ZSCAN2 ZSCAN31 ZWILCH ZWINT ZYX

Column: 41598_2025_89334_MOESM7_ESM.xlsx-Willsey_AJ_Cell_2013-gene
Genes (429): AATF ABCA5 ABCB8 ACACB ACP6 ACSM3 ADAP1 ADCY1 ADD2 ADGRG2 AFF3 AGAP2 AHNAK2 AIRIM ANK2 APH1A APPBP2 AQR ARHGAP11A ARHGAP32 ARHGEF28 ARID1A ARPC1A ASH1L ASPHD2 ASTN1 ATG13 ATP1B1 ATP2A2 ATP6V1C1 ATRN BAZ1A BCL11A BCL11B BCL9 BCORL1 BDH2 BICRA BMAL2 BPNT2 BSG CABLES1 CACNA1B CACNG2 CACNG4 CALM3 CALY CAMK2D CAND1 CAPN13 CARNMT1 CAT CBLB CC2D2B CCDC112 CCDC191 CCDC92 CDC14B CDC25A CDC42EP1 CDH13 CDK17 CDKN1B CEP15 CEP170B CFL1 CHD1L CHD5 CHD8 CHI3L1 CHRD CLCA4 CLCN6 CLPTM1 CMIP CNOT3 CNTLN CNTN5 CNTN6 COBLL1 COPB2 CORO1B CPZ CRAMP1 CREG2 CRIP1 CRNKL1 CRTC1 CSPG5 CST11 CTDSPL2 CTNNB1 CTNND1 CTSD CTSS CUL2 CUL3 CUX1 DAO DCP1A DDAH1 DDB2 DDX24 DDX46 DENND3 DHX57 DIP2C DNAI3 DNALI1 DOC2A DOCK3 DPYSL5 DSCAML1 DYNC1H1 DYRK1A EHMT2 ELAC1 ELAPOR2 EP300 EPB41L1 EPB41L3 EPM2AIP1 ERCC2 ETFA EXOC7 FAM110A FAM117B FAM222B FARP1 FEZF2 FGB FGF14 FKBP7 FRMD4A G2E3 GABRG1 GATAD2B GEMIN4 GIGYF2 GJB3 GMEB1 GNAO1 GNB3 GNPDA2 GPR45 GPRC5C GRIA4 GRIN2B GRM2 GTF3C3 GYS1 H2AC21 HCFC1 HDIP1 HIF3A HIPK1 HMGCL HOOK1 HOXC9 HPSE2 HSD11B1L HSPA4 HVCN1 HYAL1 HYCC2 ID2 IDI1 IDO2 INTS9 IQUB ITGB4 KAT6B KATNAL2 KCNC1 KCNH5 KCNK18 KCTD13 KDM3B KDM4D KHK KIAA0586 KIAA1549L KIF1A KIF21A KIF5C KIT KLC1 KLHL9 KMT2C KPNA4 L1CAM LAMTOR3 LATS1 LCLAT1 LCNL1 LEO1 LRIG3 LRP5 LRPPRC LRRC47 LUC7L2 LUZP2 LYSMD3 MAP1B MAPK9 MCF2 MCF2L2 MCOLN1 MED12 MED13L MERTK MGRN1 MIER3 MIF MIOS MITF MMAB MON1B MORC2 MRPL19 MRPL47 MRPS10 MRPS18B MT4 MTCH1 MVB12B MYCBP2 MYH10 MYO18A MYO5A NAA15 NALCN NAP1L3 NAV1 NCAM1 NCAPG NCKAP1 NCOA6 NEFM NEGR1 NENF NFATC3 NFE2L1 NFIA NFIB NFYA NISCH NLGN2 NLGN4X NMI NNT NPR3 NR1H3 NR4A2 NR6A1 NRAS NRCAM NRXN1 NUBPL NUDT21 NUP214 NUP88 NXF1 OCRL OPRK1 OR6N1 OSBPL11 OTOS OTUD4 PACS1 PAK3 PALB2 PAPLN PAPOLG PCDH1 PCDHB11 PHF12 PHF2 PHF21B PHLDA2 PJA2 PLAG1 PLEC PLEKHA6 PNPLA3 PNPLA8 POGZ POLR2B PON3 PPFIA2 PPFIBP1 PPM1A PPP1R12A PPP2R2C PRADC1 PRICKLE1 PRIMPOL PRKCQ PROSER1 PTK2 PTPN23 QRFP RAB27B RAB34 RAB4A RAB6B RAD54B RAI14 RALGAPA1 RANBP10 RASAL2 RBBP6 RELCH RGL2 RIMS1 RIPOR2 RIT2 RNF38 RNF40 RO60 SAMHD1 SCAF4 SCAMP1 SCN2A SCPEP1 SCYL2 SDC3 SEC14L1 SEC31A SENP1 SERBP1 SETDB1 SEZ6 SF3B1 SGK3 SIAE SIPA1L1 SKI SKIL SLC10A6 SLC14A1 SLC24A3 SLC2A13 SLC35B2 SLC35E1 SLC38A11 SLC5A11 SLIT1 SMIM43 SNCA SNRPC SNX4 SOX5 SP2 SPAST SPATA17 SPINK5 SPTBN1 SRCAP SRRM2 SSTR1 ST18 STARD13 STAU2 STK4 STXBP1 STXBP5 SUFU SULT2A1 SV2B SYN2 SYNJ1 SYVN1 TAF5 TAX1BP1 TBC1D31 TBR1 TCOF1 TENM1 TENT4A THAP10 TIFA TLN2 TLR10 TMEM108 TMEM268 TMEM38B TMEM41A TMEM67 TMF1 TMT1B TNRC6C TOX TRAPPC10 TRAPPC14 TRIM24 TRIP10 TRNP1 TULP4 UBE2M USP16 VAC14 VARS1 VEZF1 VNN2 VPS18 VPS33A VPS4A VPS8 WDR7 WDR74 WFDC9 WNK1 WNK3 WNT10B WSB1 WWP1 XPR1 XXYLT1 ZBTB16 ZBTB2 ZBTB25 ZCCHC14 ZFP91 ZFPM2 ZMIZ1 ZNF142 ZNF148 ZNF277
